Source: Rummagene, which extracts columns of genes from supplementary tables. Genes are given as human symbols even where the study used another organism, and not in the table's order.

Genes (6): GSTA1, GAPDH, SI, ALPI, TPM4, TAGLN
Column: main.nxml-Table_1-Name

Paper: PMC11636349
